Paper: PMC12610629
Source: Rummagene, which extracts columns of genes from supplementary tables. Genes are given as human symbols even where the study used another organism, and not in the table's order.

Column: sensors-25-06621.nxml-Table_2-Step
Genes (8): C5 C2 C3 F2 C4A PRB3 F5 F3
